Source: Rummagene, which extracts columns of genes from supplementary tables. Genes are given as human symbols even where the study used another organism, and not in the table's order.

Genes (25): CCR6 CCR7 CD14 CD19 CD38 CD4 CD40LG CD69 CD8A CTLA4 CXCR3 ENTPD1 FAS IL10 IL13 IL2 IL4 IL5 IL7R LAMP1 NT5E SELL TBX21 TNFRSF4 TNFRSF9
Column: 41590_2024_1897_MOESM3_ESM.xlsx-SuppTable3_Flow_panels-Target

Genes (38): AHR ARID4A BAK1 BATF BTN2A1 CCR4 CCR6 CCR7 CD5 CTLA4 CXCR4 ETS1 FADD FAS FOXP1 ICOS IKZF1 IL2RB INPP5D ITGA1 ITGAL JAK1 JAK3 NFKB2 PIK3CD POU2F2 PRKCQ RASGRP1 RFTN1 RORA S1PR4 SASH3 TCF7 TIGIT TNFRSF18 TNFRSF4 TTC7A UBASH3A
Column: 41590_2024_1897_MOESM3_ESM.xlsx-SuppTable12_stringdb_cluster1-gene

Genes (27): CD74 CTSH GBP4 GBP5 IFI6 IL4I1 IRF9 ISG15 MFHAS1 MIF MYD88 OAS3 PSMB10 PSMB4 PSMB9 PSME1 RPL30 RPL39 RPS14 RPS17 RPS19 SERINC3 SP100 SPPL2A TAPBP TIFA TRIM35
Column: 41590_2024_1897_MOESM3_ESM.xlsx-SuppTable13_stringdb_cluster2-gene

Genes (46): ABI1 ACTG1 ACTR2 ACTR3 ANXA2 AP3B1 APPL1 B4GALT1 CALCOCO2 CAMK4 CBL CD59 CDC42 CIB1 CORO1A CTC1 CTNNBL1 DBNL FLOT2 HAX1 HCLS1 IKBKE LCP1 LGALS3 LPXN MAP3K1 MBP MYH9 MYO1G OPTN PAFAH1B1 PDE4D PLEC PSEN1 RAC2 SEC14L1 SOS1 SQSTM1 THOC5 TP53 TRAT1 TUBB UFL1 VAMP8 VAV1 WASF2
Column: 41590_2024_1897_MOESM3_ESM.xlsx-SuppTable14_stringdb_cluster3-gene

Genes (256): AGGF1 ARNT ATF1 ATF3 ATF4 ATF5 ATF6 ATF7 BACH1 BACH2 BANP BCLAF1 BDP1 BHLHE40 BMAL1 BRF1 BRF2 CEBPB CEBPD CEBPG CEBPZ CHD2 CNOT3 CREB1 CREB3L2 CREB5 CREBL2 CREM CTCF CUX1 DDIT3 E2F3 E2F4 E2F6 EGR1 EGR2 EGR3 ELF1 ELF2 ELF4 ELK1 ELK3 ELK4 ENO1 EOMES EP300 ERF ESRRA ETS1 ETS2 ETV3 ETV6 EZH2 FLI1 FOS FOSB FOSL1 FOSL2 FOXJ2 FOXJ3 FOXN2 FOXN3 FOXO1 FOXO3 FOXP1 FOXP3 FOXP4 GABPA GABPB1 GFI1 GMEB1 GMEB2 GTF2F1 GTF2IRD1 GTF3C2 HCFC1 HDAC1 HDAC2 HDAC6 HINFP HIVEP1 HLF HSF1 IKZF1 IL21 IRF1 IRF2 IRF3 IRF4 IRF7 IRF8 IRF9 JUN JUNB JUND KDM2B KDM5A KDM5B KLF12 KLF13 KLF3 KLF6 KLF7 KLF9 LEF1 MAF MAFF MAFG MAFK MAX MAZ MEF2D MGA MLX MNT MSC MTF1 MXD4 MXI1 MYBL1 MYC MYEF2 NFATC1 NFATC2 NFE2L1 NFE2L2 NFE2L3 NFIA NFIL3 NFKB1 NFKB2 NFYA NFYB NFYC NR1D1 NR1H2 NR2C1 NR2C2 NR2F6 NR3C1 NRF1 OTUD4 PATZ1 PHF8 PLAGL2 PML POLD2 POLE3 POLR2A POLR3A POLR3G POU2F1 POU2F2 PPARA PPARD PPARG RAB14 RAD21 RBBP5 RCOR1 REL RELA REST RFX2 RFX3 RFX5 RORA RUNX1 RUNX2 RUNX3 RXRA RXRB SEMA4A SETDB1 SIN3A SMARCA4 SMARCB1 SMARCC1 SMARCC2 SP1 SP2 SP3 SP4 SREBF1 SREBF2 SRF STAT1 STAT2 STAT3 STAT5A STAT5B TAF1 TAF7 TBL1XR1 TBPL1 TBX19 TBX21 TCF12 TCF3 TFAP4 TFDP1 TFDP2 TFE3 TFEB TGIF2 THAP1 THAP11 TP53 UBTF USF1 USF2 XRCC4 YBX1 YY1 ZBTB33 ZBTB35 ZBTB7A ZBTB7B ZEB1 ZFP1 ZFP3 ZFP64 ZFY ZMIZ1 ZNF117 ZNF121 ZNF143 ZNF211 ZNF225 ZNF235 ZNF253 ZNF263 ZNF274 ZNF329 ZNF362 ZNF384 ZNF394 ZNF419 ZNF426 ZNF432 ZNF436 ZNF443 ZNF513 ZNF546 ZNF554 ZNF564 ZNF597 ZNF607 ZNF675 ZNF680 ZNF71 ZNF76 ZNF768 ZNF829 ZNF91 ZXDC
Column: 41590_2024_1897_MOESM3_ESM.xlsx-SuppTable15_SCENIC_RSTR-Unnamed_0; 41590_2024_1897_MOESM3_ESM.xlsx-SuppTable16_SCENIC_LTBI-Unnamed_0

Paper: PMC11291275
